Paper: PMC8484536
Source: Rummagene, which extracts columns of genes from supplementary tables. Genes are given as human symbols even where the study used another organism, and not in the table's order.

Column: Table_1.docx-0-Genotype
Caption: 6, 11% sarcomere gene variants. The genotype per individual G+/LVH- subject is shown in **Supplementary Table 1**  Click here for additional data file
Genes (5): ACTN2, MYBPC3, MYH7, MYL2, TNNT2
